Paper: PMC3013012
Gene lists read by software from the paper's tables and supplementary files (Rummagene). Names were converted to human gene symbols, whatever the organism studied; row order is not kept.

Column: zbc521.nxml--Protein
Caption: peptides using fluorescence polarization. Modified and mutant peptide sequences were assayed with each chromodomain (**Table 1**)  Peptide binding specificity of human Cbx proteinsDissociation constant values (Kd) for all chromodomains from human Cbx proteins with methylated peptides and their mutants are shown. Interactions were specified as no binding (N/B) when the FP data were close to background levels and are designated as >500 μm when the values were too weak to accurately estimate a Kd value. Kd values represent the averages ± S.E. for at least three independent experiments. The bold type specifies dHP1 human homologsH3K9me3CBX1CBX2CBX3CBX4CBX5CBX6CBX7CBX8
Genes (8): CBX1 CBX2 CBX3 CBX4 CBX5 CBX6 CBX7 CBX8
